Source: Rummagene, which extracts columns of genes from supplementary tables. Genes are given as human symbols even where the study used another organism, and not in the table's order.

Genes (104): ABO ADORA2A ALDOA APOH ARHGAP20 ARSA B2M BPHL BPI C5 CCL3 CD180 CD46 CDA CEACAM1 CHIT1 CSF3R CTSG CUBN CYBB CYP1A2 CYP1B1 CYP2B6 CYP2C9 CYP2E1 DAO DMD DPP4 EPHX2 ERAP1 ERAP2 F7 F8 F9 FBN1 FCGR2A FCGR3A FCN1 FGA FGB FGFR2 FGG FTL GIPR GLA GP6 GSTA2 GUSB GZMB GZMK HBB HCN2 HK2 HLA-B HLA-DPA1 HLA-DRB1 IDE IL15RA IL17F IL2RG INSR ITGA2B ITGB3 IVD KIR2DL3 KLK3 KLK4 LDLR LEP LRBA LTF LYZ MGAM MMP10 MMP2 MPZ MYLK4 NAALAD2 NAGK NCAM2 NPC1 NTNG1 PGC PLXNB1 PRG2 PROC PRTN3 PTPRG PYGL QPCT RAMP1 SERPINA10 SERPINA7 SERPINC1 SERPINE1 SHH SIRPG SOCS4 STS TGFBI TGS1 TLR3 TPP1 VPREB1
Column: mmc3.xlsx-Sheet1-Unnamed_1
Caption: Supplementary data 3Description of gain of N-glycosylation proteins in human

Paper: PMC3914773
